Paper: PMC6306557
Source: Rummagene, which extracts columns of genes from supplementary tables. Genes are given as human symbols even where the study used another organism, and not in the table's order.

Column: WJSC-10-183.nxml--Phenotype
Genes (6): ALDH1A1, ALDH1A3, CD24, CD44, ITGA6, PROM1
